Paper: PMC11754184
Gene lists read by software from the paper's tables and supplementary files (Rummagene). Names were converted to human gene symbols, whatever the organism studied; row order is not kept.

Column: Table1.xlsx-Supplementary_Table2-Supplementary_Table_2_PCR_primer_sequences_used_for_gene_expression_analysis
Genes (5): SULF1 LAMC2 MYOF MYO1E TSPAN1
